Paper: PMC8850198
Gene lists read by software from the paper's tables and supplementary files (Rummagene). Names were converted to human gene symbols, whatever the organism studied; row order is not kept.

Column: 41586_2021_4352_MOESM6_ESM.xlsx-Sheet1-Kinase
Caption: kinase activities for 191 kinases on the basis of regulation of their known substrates26,27 (**Supplementary Table 4**)  Full table of calculated kinase activities for comparisons between Alpha, VIC, and IC19 (i.e. Figures 2g and Extended Data Fig. 6a)
Genes (297): CDK3, SIK2, MAP3K2, DAPK1, ABL1, SIK3, CDK14, MAP2K2, MAPKAPK3, MAPK3, CSNK1A1L, STK38, CAMK1, RIPK1, PAK1, ZHX2, MTOR, LYN, CLK1, TAOK3, CLK2, PTK6, PRKCA, HIPK1, MERTK, PNCK, CHKA, PTK7, AURKB, MAPK13, MAPK10, PDK2, UHMK1, SGK2, BCR, MAP4K4, MAP4K3, PLK2, TESK2, EPHA2, FLT3, TTK, MARK4, PDGFRA, TESK1, MAP3K1, PKM, CHUK, MAPKAPK2, PAK2, PLK4, PDK3, NME1, CDK9, AAK1, SMG1, CILK1, PRKG1, TTBK1, MASTL, PIM3, PAK4, CSNK2A1, AXL, CAMKK2, PDPK1, SRPK2, MARK2, CDK7, CAMKK1, CDK19, WNK3, NUAK2, TAOK2, STK39, GRK1, CSNK1A1, FGFR4, FYN, MAPK1, SIK1, LIMK2, AKT1, STK38L, PIK3CB, CSK, PRAG1, IGF1R, PIM2, ARAF, HCK, CDK17, GRK2, CAMK2B, CSF1R, MAP3K6, SRC, STK4, PKMYT1, MAP3K14, AURKA, KSR1, CDK11B, BRAF, FGR, JAK3, RPS6KB2, AURKC, HIPK2, SCYL1, DYRK1B, MAP2K3, RPS6KA5, CSNK2A2, CDK6, NEK2, PIK3CA, CAMK2A, STK25, MAP2K7, EGFR, PLK1, ROS1, INSR, PRRT2, PRKCG, WNK2, BCKDK, PKN1, STK10, FES, MAPK12, LCK, PEAK1, MOS, PRKACG, SYK, PRKCI, ATM, ATR, BUB1, PRKG2, CSNK1E, STK26, AKT3, TAF1, PIM1, PTK2B, ALK, TRPM7, PHKG1, CDC42BPA, PTK2, WNK4, MAP2K1, LRRK1, SGK3, ERBB2, SGK1, RPS6KA2, CDK12, MAP3K11, CHEK1, FRK, MAPKAPK5, WEE1, RPS6KA4, MAP3K7, MAPK14, STK3, TBK1, IRAK1, ZAP70, MET, VRK1, MAP3K5, PKN3, ULK1, CSNK1D, MAPK9, LATS1, LIMK1, CAMK2G, MAPK15, MAP3K3, PGK1, NTRK1, PINK1, RPS6KA3, TNK2, PRKCQ, CDK16, MAPK6, WEE2, MST1R, MAP4K5, NLK, MELK, PRKCE, CDK1, GSK3A, PRKAA1, CAMK4, CDK5, AKT2, BLK, TGFBR1, ROCK1, EEF2K, RPS6KA1, PBK, PRKCB, NUAK1, DYRK3, TNIK, MAPK8, PRKAA2, ABL2, PRKCZ, SRPK1, PAK5, TAOK1, IKBKB, YES1, RPS6KB1, PAK6, PLK3, BTK, PRKD1, ERBB4, GRK5, GRK6, MAP3K10, MARK3, LRRK2, ERN1, MKNK2, MARK1, BRSK2, BMX, MAP3K8, NEK6, CDK2, PDK1, ERBB3, PRKACB, JAK2, LMTK2, HIPK3, ROCK2, FGFR3, RET, EPHB1, MAP2K6, CAMK2D, RAF1, MAP3K21, OXSR1, PDK4, JAK1, PRKDC, PRKCH, MAP3K20, FLT4, PAK3, BRSK1, LATS2, MAPK7, CHEK2, WNK1, NEK9, DYRK2, RIPK4, PRKCD, MAPK11, STK11, CDK4, ILK, GSK3B, EIF2AK2, PRKACA, IKBKE, DAPK3, CDC7, CDK8, ULK2, FER, EPHA3, DYRK1A, MKNK1, NTRK2, MAP2K4, MYLK, RIPK3, DAPK2, PRKD2, MAP3K12

Column: 41586_2021_4352_MOESM5_ESM.xlsx-RNA_ISGs-Gene_Name
Caption: and 24 hpi and protein abundance data (24 hpi) using an ISG set25 (Methods, **Supplementary Table 3**)  Fold changes and p-values for interferon stimulated genes from RNA-seq and abundance proteomics datasets (i.e. Figures 2c-d)
Genes (47): IFIT2, HERC6, ADAR, IFI6, SAMD9L, RSAD2, ISG20, DDX60L, UBE2L6, USP18, LGALS9, DHX58, EPSTI1, STAT1, IFITM1, IFI16, STAT2, OAS2, IFIT5, CXCL10, CD274, IL6, IFI27, SP110, CCL2, DDX60, PARP12, ISG15, IFNB1, EIF2AK2, PARP14, MX1, OASL, IFIH1, OAS1, IFI44L, OAS3, IFIT3, TRIM21, RIGI, MX2, IFI35, CMPK2, RTP4, IRF7, IFI44, IFIT1

Column: 41586_2021_4352_MOESM5_ESM.xlsx-AB_ISGs-Gene_Name
Genes (34): IFIT3, IFI44L, EIF2AK2, DDX60, IFI35, IFI27, TRIM21, RSAD2, LGALS9, IFIT1, OAS3, IFI44, IFI16, MX1, CMPK2, MX2, IFIH1, USP18, UBE2L6, PARP14, OAS1, ADAR, OASL, ISG20, IFIT5, IFIT2, RIGI, PARP12, ISG15, DHX58, STAT1, SP110, STAT2, OAS2

Column: 41586_2021_4352_MOESM7_ESM.xlsx-TF_activities-Transcription_Factor
Caption: factor activities by mapping target genes to corresponding transcriptional regulators (Extended Data Fig. 6d, **Supplementary Table 5**)  Full table of calculated transcription factor activities for comparisons between Alpha, VIC, and IC19 (i.e. Figures 4a and Extended Data Fig. 6d)
Genes (292): STAT1, TP63, GABPA, IRF1, SRF, NCOA1, USF2, ZBTB11, RARA, RUNX1, SMAD2, BHLHE40, BCL11A, IKZF1, TEAD1, E2F7, TCF7L2, NFATC2, RELB, CEBPA, MYB, E2F1, TP73, HINFP, IRF4, SP3, ETV4, ZEB2, REL, ATF2, NCOA2, YY1, UBTF, RUNX2, SOX9, SPIB, SMAD1, MEF2A, ESR2, E2F2, CEBPD, RBPJ, TWIST1, NR2F2, FOXL2, POU5F1, FOXO3, PAX8, E2F3, ZNF24, THAP1, MYCN, ONECUT1, ZNF592, HOXB13, BHLHE22, MNT, RFX5, HNF1B, ZNF740, NR5A1, ATF3, HSF1, PBX3, TCF4, SP4, RFX2, ELF3, SMAD3, KLF5, LYL1, FOSL1, SSRP1, KDM5B, ZNF143, FOXK2, ZNF384, MEIS1, KLF3, TCF7, BCL6, FOXJ2, LHX2, LEF1, ZNF263, NFE2, FOXO4, TP53, MYOD1, IRF3, WT1, ZBTB33, TEAD2, FOXP2, FOXA1, FLI1, ATF6, HOXA9, CTCFL, GATA3, ZNF217, MXI1, DUX4, ATF4, EPAS1, EHF, MAFB, MEF2C, CEBPG, BACH1, POU2F1, TBP, SOX2, MAFG, POU4F2, GATAD1, ZNF274, NR2C2, NEUROD1, EBF1, MAFF, SP2, MAFK, JUNB, ARID1B, HIF1A, PBX2, EGR1, STAT5B, HBP1, GATA6, KLF6, SOX11, ESRRA, TCF25, SOX13, DNMT3B, SMAD5, CREB1, SOX10, NCOR1, PRDM1, SIX5, IRF2, E2F5, IRF9, NFE2L1, AHR, PKNOX1, CLOCK, KLF13, KLF1, CEBPB, GATA1, TBX21, AR, OTX2, RFXANK, ZEB1, MEF2B, ARNT, ETS1, PRDM14, MEIS2, SNAI2, SIX2, EOMES, FOS, TCF3, RFX1, CDX2, CUX1, RFXAP, TFAP4, REST, PDX1, TCF12, PAX5, RUNX3, FOXM1, ELK4, TGIF2, SREBF2, PPARG, TAF1, TEAD4, JUND, ESR1, KLF9, PROX1, ARID3A, XBP1, PGR, HHEX, TAL1, HNF4G, SMARCC2, THAP11, FOXA2, GRHL2, ARID2, FOXP1, MAF, NCOA3, STAT2, SOX6, NR1H3, GLI2, ATF1, ZNF639, ZBED1, FOSL2, TFDP1, ELF1, SNAPC4, SP1, POU2F2, ATF7, NFYA, NFIC, NANOG, NR2F1, BACH2, NR5A2, ARID1A, GFI1B, STAT3, MTA2, E2F4, BCL3, ETS2, TFAP2A, ERG, RCOR1, NFYB, TBXT, NR3C1, NFKB2, STAT4, ASCL1, BATF, MAX, CREB3L1, ETV1, KMT2A, NR4A1, TFAP2C, MAZ, USF1, HNF1A, KLF4, NFKB1, ZFX, STAT6, CREM, NONO, E2F6, ELF5, NFE2L2, SREBF1, STAT5A, NR1H2, HNF4A, HMBOX1, NRF1, BMAL1, ELK1, PPARA, GATA2, MITF, MYC, NR2F6, PAX6, NCOR2, SMAD4, NFATC1, RXRA, JUN, SPI1, MYBL2, RELA, CTCF, GATA4, MBD1, CREB3, MIER1, FOXO1, MTA3, ZKSCAN1, VDR, MTA1, ZBTB7A
